Paper: PMC10871529
Source: Rummagene, which extracts columns of genes from supplementary tables. Genes are given as human symbols even where the study used another organism, and not in the table's order.

Column: sciadv.adi7830_sm.pdf-9-gene_name
Genes (25): EEF1G, NAP1L1, EIF3L, RACK1, EIF3E, EIF3A, FAU, RPL11, EIF4A2, EIF4B, EEF1B2, RPL10, RPL10A, EEF2, EIF3H, RPL13, EEF1D, HNRNPA1, EEF1A1, EIF3K, EIF3F, EIF2S3, EIF2A, RPL12, PABPC1

Column: sciadv.adi7830_sm.pdf-10-gene_name
Genes (26): RPL35A, RPL30, RPL34, RPL27, RPL18A, RPL14, RPL13A, RPL22, RPL29, RPL23, RPL19, RPL28, RPL24, RPL21, RPL17, RPL26, RPL15, RPL35, RPL36, RPL23A, RPL31, RPL27A, RPL32, RPL22L1, RPL18, RPL3

Column: sciadv.adi7830_sm.pdf-11-gene_name
Genes (26): RPLP0, RPS15A, RPS11, RPLP1, RPL39, RPS12, RPL37, RPL41, RPS13, RPL6, RPL7, RPL36A, RPL37A, RPL5, RPS10, RPL9, RPS14, RPL3L, RPS15, RPS16, RPL7A, RPL8, RPL38, RPLP2, RPS17, RPL4

Column: sciadv.adi7830_sm.pdf-12-gene_name
Genes (26): RPS29, RPS28, RPS2, RPSA, RPS4X, RPS9, RPS3A, RPS21, RPS25, RPS23, RPS24, RPS4Y1, RPS4Y2, RPS20, TPT1, RPS6, RPS5, RPS7, RPS18, VIM, RPS3, RPS8, RPS27A, RPS27, RPS26, RPS19
